Source: Rummagene, which extracts columns of genes from supplementary tables. Genes are given as human symbols even where the study used another organism, and not in the table's order.

Genes (343): CYB561, BRI3BP, PABPC1L2A, HS3ST2, DDN, SEPTIN6, FADS6, LOC122526780, SPATA2L, INPP5F, C19orf12, CALB2, EPB41L3, BTRC, ALOX12B, CCDC32, MAGED2, PTPRT, ZMYM3, SAFB, TMEM266, RALGPS1, BEAN1, ZNF584, ZC4H2, VPS33B, STIM1, RAD51, SHF, DIP2C, ACAD8, SV2B, SNPH, DSN1, ZNF154, GLOD4, PRMT8, ZSWIM3, SPNS2, TFE3, SLC4A8, AP3D1, DDX24, XIAP, ARL2BP, ACSL4, LTK, CLCN4, TERF2, C16orf95, GGA3, ZNF554, RRM1, PBX3, OR7D2, APP, ARHGAP28, ZNF749, NOMO1, ASTN2, ADAD2, INTS5, NRIP3, CORO1C, PDCD2L, TLL2, SRXN1, SLC12A6, GSS, NF2, SMPD3, EPB41L1, U2AF1, DMXL2, CHM, KCTD2, FHOD3, STMN3, ABTB3, PRMT7, ARHGAP36, JKAMP, LMNTD2, RASGRP1, TUBA8, WNT3, EIF2AK4, CDIP1, ABRAXAS2, ELFN2, SLC39A4, PRR36, FBXL19, ALKBH8, PPP1CA, TMEM74B, SAMD10, MEIS3, SIRT3, SUMO3, TXNRD1, TRAPPC2, KCNC2, ADISSP, ESRP2, P2RX6, SREBF2, SLC25A45, NONO, ARIH1, MINAR1, RAPGEFL1, CCNDBP1, KCNMB4, PIP4P1, ALG11, GP6, PJA1, ANKRD13D, PRPS2, TFAM, TMEM132C, GLYR1, NUDT11, RNF152, APBA1, CCDC34, RPS6KA5, VWA8, KPNA3, CPEB1, TOX4, MAGEL2, KLHL34, LASP1, MYBBP1A, DOK6, C11orf87, KLHL33, MOCOS, CD274, CALHM1, KRT17, SRP54, RCCD1, AKAP8, FXYD6, ECPAS, KCNS1, TSPAN9, NAA20, PDXDC1, ZSCAN29, DPP3, LARP4B, NRXN3, CEP170B, TLE6, SIPA1L3, TDRD12, CDH7, OGDHL, PTF1A, ADNP, NAB2, AFF2, CKAP2, SLC32A1, GDPGP1, GLT1D1, KCND1, HDX, PDE1B, MDGA2, API5, FASN, SOHLH2, EIF3A, NECAB3, SAMD14, DEGS2, KRT222, OTUB2, PRH1, CBLN1, ZNF470, SLC9A7, OBI1, PTGR3, KIF12, UNC79, FTO, C1QTNF4, CYP24A1, DNAJB5, ELL, PIGS, SORL1, ANK1, NLGN2, UBASH3B, PRPSAP1, TXNDC16, ST8SIA3, TTC7B, RTL10, TUNAR, MLST8, MAST1, STS, WASHC2A, TIGAR, FNDC3A, ZSCAN5A, SCX, TCEA2, MYCBP2, PUS1, HLF, PANX1, PMM2, CA7, PRPH, SNX32, GPRASP2, CCKBR, EPN1, ALKBH6, CCDC106, PARP6, DMWD, ZNF28, WDHD1, ZKSCAN2, LCTL, SFXN2, SLC2A13, BCAS3, BTBD10, CTU2, CALM3, NUDT21, STXBP1, RBM20, FBXO21, NUDT10, WDR74, ZNF57, SCML2, HDAC5, RCOR2, SOHLH1, PPP2R1A, POU6F1, ENTREP2, DGAT2, TBC1D13, APC2, CCT8, PITPNM3, CDH13, MISP, KLHL10, ACTR6, USP11, EFCAB5, PDZD9, FLRT1, CCIN, TADA2A, VPS26B, ESYT1, NEU3, GNB3, KCNAB3, CLSTN3, LTBP4, SPINDOC, MAP3K14, PCSK2, USP47, GSKIP, LSM14B, PTPA, CDK20, DAAM1, EEF2, GFOD2, RAI2, SARM1, GOLGA2, PPP1R37, CTIF, SPTBN2, CACNG4, RAB11FIP3, NECAB1, NIPA2, ACTN1, NPTN, NSF, ELK3, VAMP2, CCNA1, BSCL2, ZSCAN1, SPTBN4, HPRT1, TGM1, NOS2, TRMT6, MRTFB, KLF9, SORCS1, DEDD2, C10orf95, SAMD15, CACNA1I, CSNK1G2, LNX2, FXR2, EIF1AX, CASK, SEC23B, EGR2, PPP6R2, PIP4K2B, BTBD6, ELAC2, GART, B3GAT1, TINCR, WASHC2C, KCNH4, G6PD, LRRC10B, DLGAP4, EIF3L, CADM1, HAPLN4, MNT, FEN1, SMIM10L2A
Column: elife-70779-fig8-data2.xlsx-Raw_enrichment_results-Unnamed_338
Caption: of the adjusted p-value of each term. See also Figure 8—source data 1 and **Figure 8—source data 2**  Enrichment results of the genes in the consensus module (colored ‘turquoise’)

Genes (333): PDXK, THAP11, ANKRD52, GCAT, RRM1, POLR3E, LPCAT4, DOLK, GALNT9, FIGNL2, CSNK1D, DUSP14, CELF6, MGRN1, DNAJC5, RCCD1, PITPNM1, PDXDC1, BTBD2, GNG3, ALOX12B, SPIN1, AHNAK2, FGF8, SNRPN, TCF20, UBQLN2, RTN4RL2, ZNF416, SLC16A2, RAB12, BBS4, CD276, EID3, TPBGL, WDR37, ZNF821, BORCS5, DGKH, INSM1, AGAP4, BMERB1, ALOXE3, CCNA1, LURAP1L, JHY, TACC2, DLGAP4, HEATR3, ZNF41, MLX, KCNG2, C11orf68, ZNF219, SYS1, LRRK2, RAP1GAP2, PRMT8, EARS2, NUMBL, SIRPA, APBB1, ACLY, BCR, BBIP1, SLC30A4, ACVR1B, SLC9A7, MMP21, FAM222B, OSBPL8, MRM3, PRDM4, TM6SF2, KIFC2, RTN1, RPAP1, SCYL1, HBE1, VCP, KCNT1, PPP4R4, AS3MT, ZPR1, IKBKG, NEURL1, MARK2, MMD, GRB2, DYM, KCNJ4, RASSF7, GH1, DNAJC25, SRSF6, THNSL1, SCRT1, GRIPAP1, CKAP2, ST8SIA2, USP11, BMP2, DOK6, PAK3, CTR9, LBHD1, PIP4P2, DISP2, ZDHHC24, PARG, PHYHIPL, HAP1, FBXO31, LONP1, RDH13, DKK3, PEAK1, CACNG8, TOP6BL, HRH3, AP1S2, AURKA, RHOXF1, PFAS, EXOSC6, NDFIP2, HSD17B12, NLK, SRC, DDX24, GIT2, THYN1, GPR137C, NEDD4L, ESYT1, WDR88, BEX1, NRBF2, MAPT, FLT3, AAGAB, PSMD12, TUBGCP4, MAP1LC3A, COX10, SCML2, SHROOM2, MYBBP1A, SLC68A1, CITED1, METTL15, WNT11, TCEA2, GLB1L3, TANGO2, OTUB1, GSPT2, CDADC1, CX3CL1, PLA2G15, CDKL5, EPN1, ZNF671, WIPF2, NF1, SPATS2, PLPPR3, GGN, PABIR2, OGFOD1, FKBP1A, WARS1, ZSCAN18, MAGEL2, CLIP3, PARP11, MEAK7, ZBTB45, JKAMP, FANCA, GALNT8, CDC25B, TMEM132C, INCENP, GOLGA8H, STX1B, NOS1, TRAPPC2, TMEM255A, SYT7, GPR68, PTPRR, ZNF711, SMIM17, IQSEC3, RABGGTA, GALC, CDK17, NECAB2, LOC102724594, RPRML, HEMK2, GPR83, SH2D3C, CYGB, ZNF468, LYSMD2, PTPRT, STIP1, ZFAND5, MYPOP, TDRD12, ZNF582, NONO, TRIM32, ZBTB7A, GALNT16, HROB, HSD11B1L, SLC24A3, BLOC1S3, SCRT2, TLK2, CCDC120, PPP1CA, METTL22, COL27A1, UBASH3B, KPNA3, TUNAR, TGFBR3L, AHSA1, MAMDC2, LTBP4, CBLN2, ZMYM3, NUDT21, SLX9, ENO2, ZNF556, RTN3, ASB6, TLE5, PLK5, CIC, TM9SF3, C17orf107, FARSA, PPP1R9B, SCARB1, PJA1, CNKSR2, ACOT9, RHEBL1, HAPSTR1, DOP1B, PGP, WNT3, NXPH4, ELMOD1, HS6ST2, SPATA2L, VRK1, ARMC7, FHOD3, ARHGAP20, NUDT11, TMEM59L, CTSA, ARK2C, PFKP, MMP24OS, KCTD2, GCHFR, GNPTAB, WIZ, STXBP1, ARNT2, ASAH2B, HAS3, LINGO3, AP3M2, PRC1, ZNF559-ZNF177, CDH7, SMPD3, RBM23, RRAD, KRT17, SV2B, SLC25A15, FSIP1, SLC2A14, PSMD13, RAB40C, SSTR1, TIAM1, SUGT1, INTS6, HCCS, GRK5, TMEM191B, NDRG3, GNE, COPB1, KLHDC2, CDK16, TMEM132D, AP3B2, RALGPS1, MOCS3, FBXO34, BFSP1, SCN4B, CCDC157, MED31, TRUB2, TMEM185A, SLC8A2, DIAPH2, CRIP2, ADSL, MAPK8IP2, DUSP5, CMTM1, C14orf132, DCAF12L2, ZSCAN5B, SLC9A6, HS3ST4, FXYD7, POLR2A, PLXDC1
Column: elife-70779-fig8-data2.xlsx-Raw_enrichment_results-Unnamed_339
Caption: of the adjusted p-value of each term. See also Figure 8—source data 1 and **Figure 8—source data 2**  Enrichment results of the genes in the consensus module (colored ‘turquoise’)

Genes (338): GLB1L2, MICAL2, MBOAT7, GPR179, VPREB3, RLIM, SLC25A17, VCPKMT, ST8SIA2, PRC1, PFKP, COASY, ZCCHC3, ZFP90, TUNAR, CELF4, SLC8A3, ARL17A, TSPYL2, RRN3, ATOH7, L3MBTL1, LRRC36, C9orf40, ELK1, MMP17, KLHL34, MYO5B, SIK2, KLF9, UNC119, TMEM255A, DIAPH2, KCNA1, PARPBP, RBM11, CBLN2, RTL5, C11orf68, EDC4, CLTCL1, TFE3, R3HDM2, SARM1, SLC7A1, DKK1, TTC9C, WDR25, ATP6V1G1, ZNF562, BCL11B, ZNF667, TMC2, KCNG1, SLC39A9, CALCA, ZNF544, PAFAH1B3, HUNK, TP53BP1, ZBTB25, RUNX1T1, ATP2B3, SUPT16H, FRAT1, SLC2A3, SNAPC2, INTS5, EIF4G2, KPNB1, CDH24, IDH3A, SPRED3, KPTN, SLC66A2, RAB40B, OPRL1, SENP3, PITRM1, FSD1, SYT12, NUP93, RTL8B, CALR, PARP11, WASHC2A, CNTN1, SPATA7, EIF2AK4, SLC43A2, MAGIX, CCDC6, PEG3, NDN, ST8SIA5, UBFD1, SLITRK1, UROS, CNNM2, NRIP1, SLC27A4, FAM110A, CDKL5, FHIP1B, ZNF668, TMEM62, PACSIN2, LRRC37B, POLE, HES7, JHY, POLR3F, GNPNAT1, FAM24B, SKOR1, GLRA2, CREBL2, ZDHHC21, ZNF41, GPRIN2, CNMD, SHOC2, RNF215, MYH10, TAMALIN, YPEL4, PIWIL4, C17orf100, RBP5, CYB561, SLC35F4, MMP24, SHC3, STIP1, NPTN, ZNF335, GLT1D1, ZFP28, ZMYM3, NOVA2, GNG10, ZNF57, CTU2, BBIP1, TMEM272, RTN4R, SRSF6, LRRC28, GPR158, FXYD2, PCDH19, NOP9, MAP1A, NUMBL, ZNF331, NAA20, LRP3, JSRP1, SLC12A1, GVQW3, SH2D3C, CHAC1, DOK6, ERC1, SLC25A15, ACVR1B, GID8, FBXO33, PKP3, FOXH1, NIPA2, ARMC7, JAG2, PDHA1, RRAD, CAMTA2, TRIM3, SYAP1, BRINP1, SEL1L, ALOX15, GRP, ZNF587B, TCEAL1, KCNH3, NNAT, STN1, CCDC32, USP10, ACAD8, KRT17, NONO, HSPA8, GARNL3, DEAF1, RHBDL1, SLC38A6, ZFTA, COG1, CTSA, TOR1A, GLYR1, NETO1, ZNF382, CSTF1, TBC1D10C, SHANK3, NAPB, CDIN1, PRDM11, PSMD7, CIAPIN1, ABCC1, PANK2, ST6GALNAC6, SYT5, ZIK1, PBX4, HCCS, GNA11, AP1M1, CDR2, GATD3, NOG, CCND2, SLN, RANGRF, ATP2A2, FLOT2, BRI3BP, HCN4, POLR1E, BSCL2, OGFOD1, KLHL13, MARK4, PTPA, PLCB1, SLC39A4, INSYN1, RALBP1, CHAF1B, RPRML, VRK1, VAPA, SART3, TUBA1B, EIF1AD, AKAP11, FAABTP, GSS, KLHL35, GAL, RETREG3, TRIP11, SLITRK5, EIF3L, MSL3, CAMSAP1, SFXN2, SCN2B, RNPS1, TOX3, FXYD7, LDOC1, ZSWIM9, FAM156A, SPIDR, STAC2, VPS18, MLLT1, SIRPA, CACNB1, PCDH8, TMOD2, ACLY, RTN1, RNF157, SBK1, BLCAP, KLHL26, KLF16, UPK1A, DLEU7, MAGED4B, CEMIP, CTSF, NUAK1, MED16, FANCA, HAP1, ADARB1, BBS4, BRCC3, CS, SNURF, CDK16, KCNA4, SYT1, ATRX, KCNK4, CENPV, GRIA3, GNG7, JOSD1, BLTP3B, XYLT2, P2RX5, ZXDB, EGLN2, NPM3, RTL8C, BTBD1, UNC13B, RCOR2, SPIRE2, SCN4A, AARS1, CCDC88C, ATF7IP2, MBTPS1, SMARCA1, NDRG3, ZSCAN5A, CHTF8, CCT8, ASB16, CHRNA7, MXRA7, SLC7A6, TCEA2, TMEM186, DAGLA, PDK3, INPP5F, KSR2, KBTBD6, C14orf132
Column: elife-70779-fig8-data2.xlsx-Raw_enrichment_results-Unnamed_340
Caption: of the adjusted p-value of each term. See also Figure 8—source data 1 and **Figure 8—source data 2**  Enrichment results of the genes in the consensus module (colored ‘turquoise’)

Genes (336): SEC14L4, FBXO10, SMIM10L2B, ZFP90, GRIK1, AP1S2, ZNF134, LOC102724594, BMAL1, ACTR6, TMEM25, CITED1, ZNF470, ZNF74, GNG3, SLK, CRTC1, AIRE, CLSTN3, ESRP2, NECAP1, MAP1A, NRSN2, EPX, ST6GALNAC6, PITPNM1, CHP1, EPS15L1, SYT16, PAK5, SLC35F2, UBL3, SLC9A5, FXR2, NETO1, CELF5, CIBAR1, AACS, FAM156A, SYP, HS3ST2, NF1, KCNK4, LBHD1, VAC14, MAGED2, PPEF1, PGK1, VAMP2, ADRA2A, LRRC37A3, TMEM132D, PCDH8, DLG4, FZR1, ZNF570, KCNH4, USP20, PGAM5, GSKIP, PCBP3, ATP1A3, PLEKHD1, CNKSR2, SYT13, TMEM268, PRPSAP1, CDH22, WDR44, ZFP28, CCDC87, SERP2, KATNB1, LRFN5, OCRL, TRHDE, PRR19, SLITRK5, KCNIP2, POLR3B, UPB1, PRPS2, PIN1, CST6, ZNF582, NYNRIN, NAA20, NPIPA5, CORO1C, PRPH, GLS2, HAP1, RTL8C, SLC25A16, TMEM223, PPIP5K1, BRSK1, SULT1A2, KBTBD6, ASAH2B, TLNRD1, RAB2B, GABRB3, LIN7A, SPRYD4, TOX2, HSDL1, GPI, CARNMT1, YBX2, NAPA, PRSS8, ZNF385C, CRB3, FEN1, ADAT1, VAPA, CYGB, AS3MT, EGLN2, CACNA1G, SLC7A8, NNAT, DMKN, MYADM, MTHFD1, MAGEC3, RHOT1, SV2B, LEO1, SLC25A23, TESMIN, LMNTD2, GID4, CHAC1, TM6SF1, PPHLN1, CCKBR, ZNF630, NONO, PMM2, AKR1C1, LGMN, GDE1, FBXL14, CHRNA4, PNCK, TIGAR, ATP7B, SLC32A1, PIGS, CAMKK1, WDR24, XIAP, DZIP1, SOCS7, MPND, CCDC120, NUDT14, FREM1, TUBG1, USP25, RNF24, MRPL10, CYP46A1, ZFAND5, MAGEE1, ZFY, PLCXD1, KIAA0513, SPIRE2, CATSPERZ, CLP1, RPA1, CDH3, MCM4, ENTPD6, GAS7, GATD1, C1GALT1C1, TUBGCP5, SLC16A8, IGF1, PPP1R16A, SLC12A5, FMN1, MIS18A, EGR2, TDP1, GNB1L, ASB6, ZWINT, PPP5C, THOP1, VAMP1, KPNB1, LRRC28, TAMALIN, ZIK1, JMJD6, RBBP7, PTPRA, NDEL1, B3GAT1, CCNDBP1, ISLR2, GLE1, RUSC2, CSNK1G2, ARL14EP, GRK2, ARMH4, KIFC2, CSTF2, NPTN, FDXACB1, MAGEH1, GDPD5, GLB1L3, BMP4, NSF, AMER1, CCNF, RAB22A, MMP24, BEGAIN, HNRNPL, ERCC2, OTUB1, INSC, SESN3, STXBP1, RRP12, DYNLT3, R3HDM4, DCTN5, ULK1, GALNT18, HAPSTR1, RLIM, RPGRIP1L, UTP4, FAM222B, DNAJA4, SNN, RAB9B, CFAP61, STK35, TNFRSF11A, FAM174B, SHOC2, ACE, ZSCAN1, TCF25, TTLL1, TACC2, PITRM1, HSD11B2, ARFIP2, SYT15, TMEM74B, C10orf88, RPUSD2, TLE6, ZFP3, PROSER3, AKAP5, HSPA8, FLRT2, CTXN1, JPT1, PIP5KL1, CTIF, FBXL20, NPTXR, MBD1, MEIS2, NR4A1, ARL2BP, SPINDOC, TMEM143, CD276, INHBE, ST13, ARMCX2, KBTBD7, ZNF14, INA, FBXW2, MED6, L3MBTL1, TBCD, ATP9A, TAOK3, ZNF41, LENG9, SLC66A2, ASB7, GNAL, MLX, CHGA, GPR19, ATXN7L3, PCDH20, SIM2, DSN1, DUT, C14orf132, EPS8L2, FXYD6, TMEM250, CDKL1, ANAPC7, BMERB1, CAPN5, RAB37, UQCC1, GNG7, STAC2, NACC1, RNASEH2B, ZNF584, PTCHD1, GRAMD1B, PRPF40B, UGCG, RWDD2B, SYN1, CDT1, CKS2, INSYN2A, GLTPD2, ADNP2, GAD2, BUB1B, EIF1AD
Column: elife-70779-fig8-data2.xlsx-Raw_enrichment_results-Unnamed_341
Caption: of the adjusted p-value of each term. See also Figure 8—source data 1 and **Figure 8—source data 2**  Enrichment results of the genes in the consensus module (colored ‘turquoise’)

Genes (336): ATRX, WDR45, CRB3, UBE2D1, RANGRF, TXNDC11, TSPAN7, PSMC1, PTCHD1, SPAG4, CBX7, SEC16A, DOK6, INSYN1, ADNP2, TSPYL2, ATP1A3, URB1, SULT1A1, ZSCAN1, DISP2, TTC39B, TRAPPC2, RLIM, TOX4, NOP56, UBE2L5, CALCA, SUGT1, YBX2, HAPSTR1, DGKH, USP27X, TBC1D8B, CHP2, AKR1E2, SMIM10L2A, FKBP1A, ANKEF1, UBXN6, DDX10, RPRML, TMEM223, TIMM10B, SCO1, GLB1L2, ASMTL, TIAM1, VRK1, CA10, STXBP6, MYO5B, NAPG, MOAP1, ZNF574, TSPOAP1, ATP6V0A1, NRBF2, SUSD1, BCO2, BSCL2, GPR107, ELK1, SCARF2, KLF5, ST8SIA2, DCC, ANKRD13D, WDR74, SMARCA1, TOP6BL, GLCE, BEX5, GRIN2A, FTO, PITPNM3, FADS6, SLC35C1, RCN1, SVOP, HOMER3, IGHMBP2, GALK2, PDHA1, MINK1, MC1R, MEX3B, TEDC2, BTBD2, SLC8A3, MMP15, EFNB3, MFSD12, ZSCAN18, TUBG2, SLC25A25, C9orf40, FTSJ1, TOMM5, RASSF7, TM2D3, PTGES3, FAM90A1, ZNF324B, DIRAS1, PGAP3, PRICKLE1, CALM3, PRPF40B, SLC33A2, SACK1D, PRKCG, CALB2, RBM12, FANCM, WNT11, JOSD1, UNC119, PLEKHA1, MAGEE1, GNG13, ACLY, KCNQ2, FLRT1, EXOSC1, MTRF1, MFSD11, ACY3, SMIM10L2B, RCOR2, BTBD6, FOXH1, AP1S2, ATP6V0D1, PRNP, SYNGR4, PROSER3, TRIB3, DHRS13, SPTB, DIRAS2, CEND1, EPOP, XPNPEP2, PIP5KL1, FERRY3, CD99L2, HS6ST3, ELAVL1, CBFA2T3, ATL1, RHBDL3, PDP1, TCP10L, ZFP28, UBQLN2, TSLIG3B, HLCS, IQSEC3, NMRK1, SNTG1, MPPE1, ATXN7L3B, KLHL1, RTN4RL1, ANKLE2, MCAT, TOX2, GCH1, HSD11B2, SRRM4, ZBTB25, NANP, ZNF470, SLC7A6, PPFIA2, ARCN1, GSKIP, NDN, KRT86, PSTK, CFAP410, CD276, FAM216A, FAIM2, SYAP1, PAK1, LYSMD4, GSE1, DYM, RTL10, NEUROD2, ASTN2, CDH3, ZDHHC5, RGS9, PPIP5K1, DCT, GDAP1L1, CSNK2A3, GABRG3, PCNT, GGA3, CYP1A1, KCNA5, TESK1, RTF1, KCNH4, DDX3Y, TUBB4A, CNNM2, RGS6, ZNF549, PUS1, INTS6, TK1, CNTN5, USP31, RAD51, APP, KISS1R, NR4A1, ZNF181, SLC2A14, NDEL1, RAB14, AVP, GRIA3, RETREG3, MAPK6, KCNH6, KCTD4, ADRA2A, SPIN3, ZNF682, ZSCAN29, TMEM145, NLGN2, GSTO2, LRRC28, SLC5A2, GATD1, ACTR5, TLE5, RTL5, ZC4H2, CSTF2T, SEC14L6, CX3CL1, INTS5, LRTM2, LRRC37B, RTN2, VTI1A, REXO5, QTGAL, PYGB, PDCD11, UBE2S, SLC35E1, POLR2C, NPHS1, RDH13, MMP17, ZNF541, GABRA5, PPP1R3E, SF3B2, AKR1C2, TMEM35A, NFE2L1, NIP7, CST6, ZNF592, ACOT9, CDKL5, CDKN1B, SHFL, PGRMC1, CATSPERZ, USP25, DNASE1L1, VAPB, GLS2, C2CD4C, GRK3, ABCC1, ALKBH5, MRPL10, CRABP1, MTHFD1, INSM1, L3MBTL2, PTPN20, SPTAN1, MARS1, APBB1, UBE2O, NRGN, ARMH3, FAM222B, CKMT1B, FBXO27, ADAD2, SH2D3C, VAT1L, RBM11, RUNDC3A, SULF2, TMEM132C, GAS7, DACT1, GNPTAB, IFFO1, TMEM25, SLC12A6, ZNF57, ZFP64, IER2, NCR3LG1, DDX21, ESRRA, EML1, CLMP, ATP2A3, SIPA1L3, GALC, RPS6KA6, TOR1A, HSP90AA1, CHTF8, PTGR3, PTPRE, HSP90B1, ANKRD26, PRDM4
Column: elife-70779-fig8-data2.xlsx-Raw_enrichment_results-Unnamed_342
Caption: of the adjusted p-value of each term. See also Figure 8—source data 1 and **Figure 8—source data 2**  Enrichment results of the genes in the consensus module (colored ‘turquoise’)

Genes (341): ZER1, B3GAT1, B3GLCT, AQP11, GNA11, NUDT10, PPTC7, SYT15B, GALR1, NIN, EXOSC3, AFG3L2, ZNF630, CHST15, TCP11L1, RAP2A, ZNF839, DAAM1, RPS6KA4, MEIOC, LMAN1L, SNURF, USP51, SENP3, HDX, SART3, OTUB1, DACH1, SHC2, PTPRA, CARNMT1, RBBP7, HUNK, PCDH8, UNC79, PKNOX2, TUBB3, AP1S2, TMEM132D, RNF43, EBF3, PPP1R12C, RUSF1, TUBGCP4, ASGR1, ZW10, PIANP, ZNF416, ATP6V0A1, ZNF329, LPCAT4, SPTLC1, TDP1, UBE2G1, PGK1, KCTD2, GPRASP2, USP47, MGAT3, ULK1, FAIM2, INA, ATP7B, TRPC6, TOP1, GRIN2D, VTI1A, TCP10L, LRRC14, LRRC28, MMS19, SLC25A25, LMO7, DDX6, SYNE4, SIRPA, ENTREP2, ATF7IP2, FAM222B, ZNF57, ZNF385C, SLC6A15, CYP24A1, WIPF2, DKK1, RACGAP1, EPB41L1, DNAL4, INIP, GNAO1, GBA2, FBXL14, KIF5A, TLE6, KPNB1, SGSM2, MAGIX, HPX, CCR10, BCL11B, SEZ6, PGS1, AP2A2, TM9SF4, RCVRN, GALNT9, TUBG1, WDR74, TMED6, ZC3H7A, GPX2, PACS1, NRIP1, TFAM, MAGEE1, MATK, OCRL, LRRTM3, CRY2, SYNJ1, ADCYAP1, PPP1CA, TANGO6, ADAMTS10, MYO5B, PORCN, TMEM272, M6PR, PSMD12, GINS1, TOM1L1, TIMP2, GAL3ST3, PUS7L, KCNC2, CIT, TANGO2, LYSMD4, FAM234B, DCAF4, ZNF821, TMEM143, SLC35E4, MASTL, RNF157, EIF2S3, GAL, INSYN1, BCL2L10, RBM23, CALHM1, SNAP25, SLC25A42, ITGA3, EARS2, VRK1, GNAL, GCHFR, PSPC1, CMIP, CHRM1, GABRQ, KIF23, ZNF626, DOK4, CBARP, ZBTB45, TNFSF9, GNG3, MPHOSPH8, SLC27A2, SLC37A1, SCO1, SEMA6B, NUDT15, RLIM, UTP4, CDK16, UBE3B, ST6GALNAC6, COCH, TPCN2, PPP1R16B, NAPB, TVP23A, GRAMD1B, ZNF470, FOXJ2, ARHGDIG, ZNF30, RASGRP1, SLC23A2, DEAF1, PRKCB, SMIM10L2A, SPATA2L, POLR2A, PPP1R16A, FLOT2, CHODL, CEND1, PTGES2, CALM1, MEGF8, CACNA1C, UTP14A, PIP5K1C, SNAPC3, DEGS2, DPF1, DNAAF2, CKMT1B, MIEF2, MBD2, TUBG2, RAD51AP1, XIAP, MEAK7, CSNK2A1, ANKRD16, AP3D1, CIAPIN1, ZSCAN18, DEDD2, FBXO31, FBXO34, USP20, MED26, VWA8, ENOX1, SP6, UBR7, C17orf75, SH3KBP1, ATP6V0D1, NOMO3, MBD1, SLC9A6, CYP46A1, SMIM17, KCNJ11, OPA3, STRC, ADPRM, KRT81, GLT8D2, EIF3C, DCLRE1A, LZTS3, ICAM5, PIP4K2B, ZXDB, PXDNL, CCDC47, LBHD1, HPS6, RANGAP1, ZFP91, CACNA1H, VAMP1, NETO1, CYP1A1, PTGES3, PSMD11, C2CD4C, AKR1C1, CACNG7, KIFBP, REM2, ZNF215, CHRNA5, DAB2IP, B4GALT5, CARMIL2, CDH3, TUBB4A, TTLL12, LRFN1, SERINC3, SYT12, CSNK2A2, XK, PRIM1, SUMO3, ITPKA, CYGB, ATRX, DZIP1, ADAMTS5, POLR2E, FITM2, SORCS3, NOVA1, DIPK1B, TRIM32, KLHL22, IL17RA, C11orf87, ZNF544, TIMM8A, CAMTA2, EEF1A2, STIP1, KCNB1, AKAP5, NCS1, SEPTIN6, KCNAB3, MSL1, NDUFAF6, ARCN1, TSC22D3, LSM14B, MESP1, ASB7, ZNF628, PJA1, DACT3, FAM24B, ADAM21, ASMT, MYH10, EFL1, SPIN2B, LDAF1, CACNA1A, RBM12, TBC1D24, ATP6AP1, AP1G2, HSP90B1, PDHA1, SEZ6L, KRT86, CRIP2, TRIM3, BAHD1, ESRRA, OSTF1, C11orf58, GVQW3
Column: elife-70779-fig8-data2.xlsx-Raw_enrichment_results-Unnamed_343
Caption: of the adjusted p-value of each term. See also Figure 8—source data 1 and **Figure 8—source data 2**  Enrichment results of the genes in the consensus module (colored ‘turquoise’)

Genes (340): SLC9A6, GABPB1, RIMBP2, UPF3B, PHF20, FTSJ1, HLF, EBP, NECAP1, BEX5, HMCN2, TANGO6, NRXN2, CLEC16A, PIP4K2C, PNMA3, CBARP, FLOT2, CALM1, JPH3, TTC9C, DLK1, PTMS, BRSK1, CIC, WDR7, FOXD4, LMAN1L, ZSCAN22, ZFYVE1, BOLA2, IQSEC3, CSTF3, NAV3, SS18L1, TASP1, MZT1, ZNF304, PITPNM1, SORCS1, CTCF, JKAMP, HCN2, FKBP4, BEX1, ZNF526, KCNJ11, SYNJ1, DDRGK1, VAMP2, SCN3B, EFNA2, TUBG2, QPCTL, RAD51, PSMD7, STOML1, POLE, SPATA2, ARHGAP44, SEH1L, SYNGR4, ATRNL1, IPO5, PDCD11, GJD2, ATOH7, PITPNM3, RTN3, ZNF749, BCL11B, SCML2, STT3A, ABHD12B, ZG16B, BORCS8, GRK2, EIF1AX, HS6ST3, PRIM1, PALM3, MBD2, PIP5KL1, HAS3, CNFN, CKMT1A, TXNRD1, RTN4R, SYAP1, ADPRM, CORO1C, EPS8L2, PUS1, SHC2, FNDC3A, ASIC1, PPP1R9B, KCNH4, SAFB, BIRC2, IFFO1, TEKT5, RIC3, ASPHD2, ZXDB, GIT1, TBC1D25, FXYD7, PDYN, KCNK15, LYSMD4, PARD6A, TESMIN, LCN15, ALKBH6, TIMM50, TTC7B, PTGR3, BICDL1, MUC6, MIS18A, STIP1, GALNT8, GIT2, DLG3, PTDSS1, PGK1, ZPR1, SERP2, CAMSAP3, CDK5R1, CACNA1C, ALG11, RBM23, CACNG8, ZNF544, KLC2, RFK, GDPGP1, NPIPA7, PSPC1, NRSN2, ATCAY, CPLX3, LTK, MAPK8IP1, ADSL, NUDT4, BECN1, PPRC1, GINS1, GNB5, ZNF430, IGFBP6, FBH1, ABCC8, UTP14A, GPX2, DKK3, ARSF, ZNF559-ZNF177, DISP2, GABRB3, WARS1, ZFP37, GINS3, RSL1D1, ANO1, SH3GL2, PRMT5, COCH, ARMC7, SLC33A2, SIN3B, UNC79, DBNDD1, TM2D3, DCC, ARHGEF9, FRY, ZWINT, PTGES2, CAPN5, PSTK, MFSD12, RAB18, UBFD1, DHRS13, TMEM132E, KATNB1, OSBP2, DCLRE1A, RHOV, GRIN2B, RAPGEFL1, DDX6, TEF, PCDH20, AKR1C2, SACK1D, TMEM191C, ATRX, SLC25A22, ZIK1, PTPRT, STMN3, WDR4, SCN4A, PTGIS, RAB11FIP3, ZFR2, TUBA8, CPEB1, PNPO, MAPK8, COASY, CHMP1B, MXRA7, DNM1, CNTNAP1, DGKH, RAB15, NHS, OTUB2, SLC35F4, SPNS2, NIP7, DLGAP4, TVP23B, ELAC2, GLT8D2, ADAMTS5, CCT8, ATP7B, GSS, DCAF12L2, DCAF10, DKC1, USP10, CDS2, KLHDC2, TMEM117, UBQLN2, ZNF324B, TLE5, OAT, SLC25A14, PDE4A, OPRK1, PRPF19, GAS7, HK1, STRN4, DNAJC28, NAB2, NR2E3, EML1, USP11, KCTD14, RPS6KA3, SLX9, BRINP1, LMTK3, EPN1, AMFR, JPH4, CDC6, RWDD2B, ANKRD2, DLG4, CHRNA3, MNT, GOLGA8H, TP53BP1, PDZD9, LDOC1, NEURL1, CERS3, APOOL, KCNK4, ST3GAL2, ARFIP2, KCNG2, TRIM3, TCERG1L, MED6, LASP1, DBF4B, STRN3, SPTB, ZNF267, SKA3, OTUD7A, NMRK1, DOK4, PHYHIPL, TM9SF4, UBE2I, ARHGAP20, GDPD1, AKAIN1, CANT1, TMEM8B, OBI1, PRPSAP1, SYP, NIPA2, MRPL10, CACNG3, GPR107, DOK5, SPINT2, FXR2, TBC1D13, LHX6, CDH13, NUDT11, TRAF3, CUX2, ZNF835, ACSL4, KRT81, LINGO3, NPTXR, SF3B2, PCDH19, PNPLA3, TOP1, IARS1, TIMP2, SLC37A4, GABARAPL1, RIMS4, DEF8, SPIRE2, TSPAN7, KPNA2, CYP46A1, SRXN1, PDK3
Column: elife-70779-fig8-data2.xlsx-Raw_enrichment_results-Unnamed_344
Caption: of the adjusted p-value of each term. See also Figure 8—source data 1 and **Figure 8—source data 2**  Enrichment results of the genes in the consensus module (colored ‘turquoise’)

Genes (340): GPR68, AKAP11, LRFN3, VN1R1, CPLX3, GIT1, PDGFD, ACY3, SAMM50, EID3, NCS1, GPR162, NECAB2, URB1, L3MBTL1, DSN1, MICAL2, EID2B, ALG11, CHST15, DNAJC5, DOC2B, CDKN2D, PLXDC1, ASB2, SPHK2, STS, FLYWCH1, SMARCD1, XKR7, PIANP, PGAM5, UBOX5, TRMT6, KRABD4, RAB9B, CACNG5, CALCOCO1, KL, UPK2, MRPL42, OSTF1, MYH10, CLEC16A, ITIH2, GOLGA2, NXPH4, FTCD, ADAM11, SLC25A16, KCNK4, RASGRP2, GSPT1, NOLC1, CLIP3, EFNA2, KCNG2, ST8SIA3, SNAPC2, RAP1GAP2, EFNB3, RBM18, MLX, SMARCA2, TIMM10B, GCNT1, PRKACA, MMP17, DEGS2, TRIB3, EIF2S3B, TBC1D25, CALHM1, PPIP5K1, SPATA2, FKBP4, RIOX1, SKA3, H4C16, BSPRY, CERS3, HEMK2, TRIM9, NKX1-2, CCDC183, TRUB1, ZNF324, APOOL, MBTPS2, GART, HAP1, NFE2L1, ULK3, SIAH3, RAB40C, NUP93, DGKZ, CENPP, SLITRK5, CAPRIN1, BAIAP3, KCNJ14, ERCC6, NCAN, ARHGEF25, GPC3, CALML3, BCAS4, ALDH1B1, NPIPA7, SCML2, PRMT5, ARG2, DNM1, WDR7, KLF5, ELAC2, PGBD4, SENP8, LRRC14, COX10, NRGN, PACS1, TMEM132A, RAB35, NRIP2, LMO1, SLC25A17, ASS1, CDC25B, KLHDC4, PTCHD1, CCDC6, SMARCA1, ZFTA, JPT1, CDH24, KRT8, MGAT5B, MBD2, EPB41L3, CDIN1, ZNF749, ZNF529, UBE2S, GSK3A, CHP2, RTN1, WAC, PIN1, ZNF208, PEG3, PNPO, LONP1, PGK1, TIAM1, GFRA1, NBR1, YWHAB, MPP1, RMC1, CDC6, RBBP7, PHLDB3, AURKA, ARFIP2, ERC1, ATCAY, AP2A2, TSPYL5, KCNA1, PKNOX1, EEF2K, CARMIL2, DCX, YPEL1, TP53TG3D, STN1, CHP1, CCT8, MEGF8, RAB15, WDR13, AMN, MAP2K4, ZMYM3, NELL2, BAHD1, GOT2, GLG1, SCO1, ZNF667, EBP, HAS3, ZKSCAN2, OXGR1, UBE2D1, DMWD, ATP2A2, SVOP, PIGQ, GPHN, TXNRD1, VCPKMT, CBX8, CSTF2, LETMD1, ASIC2, UBE2O, TMEM223, ISLR2, PTPRT, EDC4, XYLT2, RPAP1, ZNF530, CDKL5, SLC6A4, RPS6KA5, AQP11, IGHMBP2, TCF25, GATD1, KIF3B, LEO1, ZNF324B, SLC66A2, GALNT9, ZW10, SDR9C7, DGKE, RMI2, DLGAP4, TOLLIP, CHRNA7, HYOU1, DYNLT3, M6PR, GABRA5, ARHGEF9, SPIN2B, ANKRD13D, PLK5, CNIH2, CACNA1F, WDR76, MMP24, ARSG, GNA11, STK24, THRSP, WDR25, HSP90AA1, TOP1, RASGRF1, SREBF2, YPEL2, RPP25, MLLT3, GPRASP1, TTC9, MACROD2, FXYD2, SLC25A25, FBXW2, BECN1, RNF121, RETREG3, ZNF830, DHRS13, TUBGCP5, MYO5A, RNF113A, OCEL1, FKRP, PPP4R4, PNMA6A, PIP5K1C, MORN4, KPNA3, KCNC1, OTUB2, DNAJC28, SCARF2, USB1, LILRB5, GNG7, ARMH4, DGCR2, AFG3L2, ASB7, FHL1, FAM241B, DNAAF9, ZBTB7A, ALOX15, MADCAM1, YBX2, SLITRK4, SRP54, NPIPA9, XPNPEP1, FGF9, POLRMT, BRAP, AP4S1, CATSPERG, ERVK3-1, ZNF711, SACK1G, TGFBR3L, CELF5, CATSPERZ, ATP6V1H, DHRS2, EML1, ZNF774, VAC14, YWHAH, AP3B2, GCHFR, CHTF8, GSE1, HPRT1, DOLK, EXOSC6, CBX6, AMER1, PPP2R2D, SYT1, NPIPB12, CKAP2, ACRV1, MN1, GID8, SCRT2, OR13J1, MAGED4B, CNTNAP1, RIMS4
Column: elife-70779-fig8-data2.xlsx-Raw_enrichment_results-Unnamed_345
Caption: of the adjusted p-value of each term. See also Figure 8—source data 1 and **Figure 8—source data 2**  Enrichment results of the genes in the consensus module (colored ‘turquoise’)

Genes (336): RAB40C, PRR15L, RTF1, CDT1, TRIM66, SMNDC1, DBNDD1, MAPK8IP3, CARM1, FGF13, TM2D3, ZNF875, SRSF6, CAMKK1, DUSP3, LDAF1, PDXK, RABL6, MC1R, NONO, USP35, LRRC37B, ATP6AP2, UBE2Z, TM6SF1, NPAS1, MUC6, CADM1, OCRL, MATK, ZNF711, SLC38A8, RTL8B, IGFBPL1, MEGF8, KLC2, TFAM, HUNK, PRUNE2, C16orf95, DDX21, FOXD4, PRH1, ZNF286A, PPP4R4, ACLY, BMAL1, BABAM1, ELAC2, OTUB1, ZCCHC18, RNF112, ZNF365, TUBG1, MAP3K9, WDR24, NEDD4L, CACNB1, THOP1, CNFN, R3HDM2, HAPLN4, NEURL4, AMER1, CSTF1, SLC25A22, ELAVL1, C2CD4C, IDS, GABARAPL1, NPIPA9, C12orf75, ABRAXAS2, ACTN1, FZR1, TMEM74B, SLK, CALB2, SUGT1, NBEA, CBX4, PGS1, ZNF829, ZNF575, HS3ST4, MAGEL2, PDE2A, PTGES2, TOM1, SIRT4, PPP1R3F, CDR2, PDHA1, NDRG3, WDR74, HECTD4, SERP2, ATRNL1, SHFL, REXO1, SNN, XKR4, TMEM132E, CEP76, COL13A1, OAT, SCG5, VPS18, SLC30A4, GRIA4, LMO7, WBP11, GPR173, ARPP19, B4GALNT1, CCIN, GOLGA2, GPR68, MMP15, SLC38A1, RCVRN, CDIPT, MEIS2, ARL2BP, WNT5B, TIGD7, NUAK1, ZNF215, ZNF628, ZNRF1, HYLS1, BEGAIN, ELOVL3, SNAPC2, CDON, TRMT61A, CDC50B, VSTM2B, PCSK1N, PCNT, FASTKD5, ST8SIA3, DZIP1, PTPN5, PARP6, RBFA, PDHX, DUSP8, GPRASP2, TPCN2, DBP, ZNF335, CACNG4, USP11, CD6, RETREG3, ITFG2, B4GAT1, SLC12A6, STK24, RPP25, YWHAB, UTP4, SLC7A8, SRXN1, CHM, GAL, MAP4K2, ZNF584, XBP1, KCNAB3, GIT1, ULK1, CATSPERZ, TRMT2B, BEAN1, CELF2, HMCN2, AP5S1, KLHL22, ZFP28, CYTH2, MSL3, CCDC88C, VLDLR, MAPK1, PTGES3L, TOX2, RFK, KLHL9, FGF22, CUL2, DYRK1B, BMP2, SMIM45, ZNF484, WARS1, DYRK1A, VPS11, BRMS1L, DAAM1, SYNJ1, CSRNP2, ANKLE2, BCAS4, CACNG3, TIMM10B, SYNE4, PPP1CA, EFCAB5, KIF3B, ANKRD29, PDE1B, ZNF549, ACOT4, SLC37A4, PHF20, URB1, TXNDC16, NMT1, EIF2S1, CREB3L3, ADISSP, RTL8C, PTPA, SGSH, REPS2, PTMS, VPS39, PI4K2A, ZBTB7A, PCCA, C1GALT1C1, PARD6A, NTN4, CYGB, TSPOAP1, KRT18, HCN2, SPMIP5, FBXO22, SERGEF, RABGAP1, EPN3, FGF9, CCDC32, PPFIA2, STMN3, RHNO1, CKMT1B, ACOT9, AMBRA1, CARMIL3, FXYD6, ZBTB45, BCL2L10, TMEM200C, CDKL5, ULK3, ZNF618, INSM2, SPINDOC, ANAPC7, GNB1L, ESRRA, OTUB2, TRIM69, ZNF839, SLC66A2, PWWP3A, WDR44, PNMA6F, MINK1, GART, LIG3, GABRG3, CYP1A1, COG1, ESRP2, CCT8, POLE, VPS35, HAP1, NECAB3, ZNF749, ADGRL1, PARVB, GGA3, UNC45A, CBX7, NAB2, FNDC3A, APOOL, SHISA9, SRC, DEGS2, MYPOP, MOCS3, KCTD14, ZNF324, L3MBTL2, DHX40, TMED3, GIT2, MTDH, P3H3, PRDM12, NEURL1, ANKRD16, DLEU7, MLLT1, CDH24, CKAP2, OGDHL, TUNAR, ZNF134, CDKL1, ASB7, GGN, GPHN, ATP8A2, TBC1D25, LIAT1, PCSK2, AARS1, RAB14, ADPRM, BRCC3, WDR13, NLRP2, CHTF8, TRUB2, ZNF512B, DPYSL4, KCNA5, ZC4H2
Column: elife-70779-fig8-data2.xlsx-Raw_enrichment_results-Unnamed_346
Caption: of the adjusted p-value of each term. See also Figure 8—source data 1 and **Figure 8—source data 2**  Enrichment results of the genes in the consensus module (colored ‘turquoise’)

Genes (338): GRP, TUBG2, RPUSD4, CX3CL1, ALOX12B, MYCBP2, ATP2A2, PKD1, CTXN1, PLCB1, AMIGO2, CDON, GNB3, FJX1, GSTO2, UTP4, HS3ST2, FAM216A, HSDL1, GGT7, C2CD4C, STAC2, ZNF512B, DLK1, MMP21, GATC, TRAF3, AR, NELL1, UTP14A, HLCS, NEDD4L, ZNF551, PDHA1, MARK2, PANK2, ST8SIA2, PUS1, ZNF556, ZPR1, COX10, RTL5, ATP2A3, ABHD8, TOX2, ZFR2, SCML2, CORO6, SLC35A2, MFSD12, RAD51, FBXL16, USP31, CCDC144A, RERG, CCNA1, TNK1, R3HDM2, NUDT10, FBH1, RAB12, NALCN, WDR24, ASS1, SNPH, VPS53, SUGT1, BEX1, GPR162, FGF22, KCTD2, NRIP3, PPP1R1A, CD99L2, CNMD, IL34, AP2A2, CREB3L3, AVPI1, PCSK1N, SHC2, ZNF521, DCAF11, BTBD10, SCRT2, GABRB3, TSPYL2, NARS2, THRSP, ZNF385C, INHBE, APBA2, ADNP, RNF6, PSD, IL17RA, ZSCAN2, SLC12A5, VAMP2, RTL6, TBC1D16, TESMIN, RYR1, RUNDC1, AJM1, TMLHE, RNF157, CDKN2A, MSANTD4, ZNF317, RHBDL3, ACSL4, NRSN2, HS3ST4, FRMPD4, KCTD13, KCNJ6, SLC25A23, PI4KA, RTL10, VPS13A, ZNF416, TXNDC11, EIF2S1, SLC27A4, LDHC, TIMP2, MYO5A, CACNA1C, EXOSC2, ASB6, CAMTA2, ATP9A, HS6ST3, BAG5, ZNF248, PJA1, NUAK1, CTXN2, ZNF570, SCN4B, MPHOSPH8, MINAR1, ZNF280B, MTHFD1, WDR25, PIM2, RTN3, PGRMC1, DAB2IP, CASK, PPP2R5B, DTX1, RHNO1, TM9SF2, PNMA1, TSPAN9, CELF6, SPRED1, SMIM17, YWHAB, HSPA12A, GCNT1, BBC3, CCDC88C, CPAP, HEXIM1, ZCCHC3, TMEM266, ORC6, TMEM229B, WNK2, SSTR1, PARG, TM6SF2, CNTNAP3, FAM219B, TM2D3, LANCL3, DDX24, PHOSPHO1, ZFP92, NIP7, TCP10L, CSNK2A2, JPH4, IFFO1, OR2C1, STK32C, TOLLIP, TUNAR, ZNF106, SMARCA2, KCNV2, JPH3, ZNF530, ZNF711, GALNT16, ZNF830, CLTC, GSKIP, ZNF780B, RNMT, CACNA1G, RASD2, TNFRSF11A, POU6F1, VPS11, SPRYD3, AIRE, RAD51D, KREMEN1, DIAPH2, COL27A1, XIAP, STN1, ADAT1, ARHGDIG, CBFA2T3, DUSP5, NOVA2, PLK5, GRIK1, TBC1D10C, GAS7, PALM, LMAN1L, GP6, BLCAP, SLC6A15, WDR13, FBXO22, SLC7A8, KIFBP, CMTM4, FLRT1, RGS6, XRCC1, CNIH2, RNASEH2B, PARN, ITPKA, GFOD2, ANGPTL6, ANO1, ZNF585A, MYZAP, NKX1-2, EIF2S3B, ZNF132, KPNA2, MFSD11, PMEPA1, SYNGR1, GPR137C, SBK1, BORCS5, CDC25B, ZNF549, TOMM34, UPF2, RPS6KA3, CKMT1A, DESI1, NF1, SYN1, JKAMP, CHAC1, AMDHD1, TUB, DOC2B, TTC19, TRIP11, LRRC20, TMSB15A, LPCAT4, ESRRA, POLR3B, SDR16C5, EGR2, SEPTIN3, SAMD10, TUBG1, SMIM10L2B, SLC7A6, SLC12A6, LAPTM4B, ARHGEF17, MTMR4, PHLDB3, MCF2, CA11, TRUB2, BRMS1L, ZNF821, CCDC106, DNM1, CTSD, MPP3, WARS1, PHYHIPL, SLC1A6, NRXN2, ALKBH6, ATL1, ANKRD24, SIAH3, GDAP1L1, EPB41L1, RBFA, LZTS3, PGAM5, TUBB3, EIF2S3, SLC47A1, ATG13, CHM, MAP2K4, C2CD2L, SORD, VWCE, YIPF2, GNE, SLC29A2, DSN1, MARCHF9, KPNA3, ATCAY, C20orf203, URB1, SLC24A3, CHRM1, C19orf12, NFE2L1, KLF16, IFNAR1, SLC26A11, STRBP
Column: elife-70779-fig8-data2.xlsx-Raw_enrichment_results-Unnamed_347
Caption: of the adjusted p-value of each term. See also Figure 8—source data 1 and **Figure 8—source data 2**  Enrichment results of the genes in the consensus module (colored ‘turquoise’)

Paper: PMC9005191 (part 38 of 167)
